Paper: PMC11751448
Gene lists read by software from the paper's tables and supplementary files (Rummagene). Names were converted to human gene symbols, whatever the organism studied; row order is not kept.

Column: 41531_2025_870_MOESM2_ESM.xlsx-Table_S1-Unnamed_3
Genes (124): NOTCH4, KANSL1, LRP8, FGFRL1, STX4, ARL17B, EFNA1, HPR, ADAM15, FMNL1, CDHR3, FDFT1, CPLX1, DGKQ, TRIM72, DDRGK1, HLA-DRA, TTC19, CLCN7, BTNL2, SPPL2C, CC2D2A, HLA-C, LRRC37A, STX1B, KAT8, CRHR1, TRPM7, FGFBP2, ARHGAP27, FBRS, SPPL2A, HLA-DQA1, CENPV, EME2, SEC23IP, FAM47E-STBD1, HLA-DRB1, FAM167A, RNF40, PRSS53, IGSF9B, HIP1R, NAAA, CCNT2, PLEKHM1, MUC19, ZSWIM7, SLC45A3, GPNMB, ZNF668, LRRC2, RILPL2, TAP2, LRRK2, IDUA, CPT2, PRR14, FAHD1, NCOR1, ZNF608, ZBED11, NDUFAF2, PRSS36, PM20D1, ABHD6, ARL17A, DYRK1A, NUBP2, TMEM163, SPATA19, SLC41A1, CTSB, HLA-DQA2, SETD1A, NEIL2, MMRN1, ECE2, NUCKS1, RNF212, HSD3B7, CCDC158, LZTS3, BAG6, DHODH, SNCA, WNT3, CCDC154, TRPV2, EFNA3, IST1, SHROOM3, LRRC37A2, STH, SRCAP, FAM47E, FLNB, ELOVL7, UVSSA, EFNA4, SULF2, AGAP1, ADORA2B, HLA-DQB2, GAK, VKORC1, ERCC8, BCL7C, ZNF646, CD38, MAPT, HLA-DQB1, SLC26A1, HLA-DRB5, LTF, MCCC1, SCARB2, ITGA3, LAMP3, STK39, TMEM175, SH3GL2, TOX3, PDHB

Column: 41531_2025_870_MOESM2_ESM.xlsx-Table_S2-Table_S2_Collected_127_PD-associated_genes_from_TIGA_database_for_model_performance_evaluation
Genes (127): ZBED11, HCN3, LMNA, IGSF9B, TOMM40, KANSL1, RAB29, STH, RUSC1, ABCB9, STX1B, MAPT, HLA-DRA, TMEM175, ACMSD, BTNL2, RNF212, APOC2, HLA-DRB5, PRSS36, FGFRL1, WDHD1, MALSU1, SLC41A1, GAK, GCH1, CLK2, SLC50A1, TMEM163, APOC1, IGF2BP3, RIT2, DGKQ, PIGH, H2BC13, VKORC1, FAM47E, NUP42, RELB, THBS3, ZNF668, SLC26A1, SEMA4A, CCDC158, SCARB2, NDUFAF2, BCAM, KAT8, TSBP1, SNCA, FUS, WNT3, SAMD4A, HCAR3, SLC45A3, SLC2A13, HLA-DQA1, INPP5F, ERCC8, STK39, H2AC11, CLPTM1, TRIM46, PLEKHH1, VPS37B, FDPS, PRSS8, ASH1L, DCUN1D1, FDFT1, HLA-DQB1, CCDC62, IDUA, LAMP3, LRRC37A3, APOE, GBA1, DENR, H3C1, HLA-DRB1, MTX1, HCAR1, HLA-DQA2, CTSB, PKLR, NUCKS1, SPATA19, HIP1R, PYCARD, MCF2L2, MCMBP, DPM3, ENTREP3, BCKDK, MUC1, CD38, SCAMP3, GPRIN3, GATA4, STX4, APOC4, FBXL5, GPNMB, BAG3, LRRK2, MCCC1, BST1, WNT9B, ZNF646, SIPA1L2, KRTCAP2, HLA-DRB3, CRHR1, CPLX1, NECTIN2, STBD1, SPPL2C, TMEM229B, CNTLN, NEIL2, KLHL7, SH3GL2, NSF, LRPAP1, PM20D1, PRSS53, CNTN1

Column: 41531_2025_870_MOESM2_ESM.xlsx-Table_S3-Unnamed_2; 41531_2025_870_MOESM2_ESM.xlsx-Table_S5-Table_S5_Summary_of_multi-omics_validation_for_the_inferred_pdRGs
Genes (175): NCOR1, TRPM7, BPNT2, SH3BP5, POMGNT2, ITSN2, EPHB4, HLA-DQA1, ARHGAP45, ATP1B1, EFNA3, DYRK1A, CD8B, ANXA6, LRRK2, EMC6, TMED4, UVSSA, PPFIBP1, PAGR1, TNK2, ARHGAP44, KRTAP1-3, NAA25, HLA-DRB3, RPS19BP1, DNAAF9, FOXO4, RETSAT, ZMAT3, HCRT, DAAM1, SLC68A1, MAP3K4, CD38, MS4A1, ZXDC, B4GALT1, CD1D, EPHA2, ETV5, SZRD1, SLC39A14, SLC5A5, HLA-DQA2, FDFT1, PI4K2B, SNCA, INS, SH3D19, CD82, CD9, ADAM10, NDST2, STX4, DENND5A, EPHA8, GDPGP1, TMEM127, SLC38A9, DDX19B, EEIG1, SMOC1, CTNNBIP1, ZNF84, TSPAN14, HLA-DQB1, TMEM219, HCK, DGKQ, CIAO3, SLC22A5, GOLIM4, SRFBP1, RNF149, ITGB2, TMEM38B, DALRD3, PKM, SLC43A2, CHST12, NAPSA, RWDD2B, KDM3A, CTSE, BAG6, EPHA5, MAN2A2, FCHSD1, SCAP, LINS1, CFAP36, ITGA6, R3HDM2, HLA-DRA, HEXIM1, INPP5D, NDRG3, CDC42SE1, CD74, CBL, CTSB, WNT5A, GPNMB, HLA-DRB5, MAPT, KCNS2, OSGIN2, LRRC24, SIVA1, HLA-A, NEIL2, SH2D1A, PLEKHJ1, CNTNAP3, CD4, HLA-C, CNTNAP1, CD44, CDC42SE2, AGAP1, CSAD, HLA-DRB4, RAMP3, EFNA1, HLA-DPA1, MAP7D3, KCNK1, HDHD3, QTGAL, ICMT, MARCHF1, CD53, SPPL2C, EPHA3, FRMD8, TBC1D20, HLA-DRB1, SRGAP1, STARD13, SEMA4D, NUCKS1, TMEM263, SLC67A1, HSPD1, NOTCH4, CCNI, ADCK5, SLC66A1, DLGAP4, BLCAP, FMNL1, ETFDH, EML4, PI4K2A, CD81, ITGA3, EFNA4, RNF38, SH3GL2, ING2, ADAMTSL5, SELENON, SLC27A6, SIRAL1, GAK, KIAA0319L, SUSD6, ALPI, PRF1, BCAM, ARL2BP, MBP, TAPBP, MAP3K10
